Paper: PMC3572941
Source: Rummagene, which extracts columns of genes from supplementary tables. Genes are given as human symbols even where the study used another organism, and not in the table's order.

Column: v1.xml-Table_1-gene
Genes (10): ADAM17 CASP1 CCL2 IL10 IL13 IL18 IL1RN IL6 MIF PPIA

Column: v1.xml-Table_3-cytokine
Genes (9): ADAM17 CASP1 CCL2 IL10 IL13 IL18 IL1RN IL6 MIF
